Paper: PMC7419513
Gene lists read by software from the paper's tables and supplementary files (Rummagene). Names were converted to human gene symbols, whatever the organism studied; row order is not kept.

Column: 41598_2020_70412_MOESM2_ESM.xlsx-Table_S1-Table_S1_Primer_sequences_used_for_qPCR
Caption: p53 affected the phenotype of the cell population considerably (Fig. 3 and Supplementary Table **S4**)  Supplementary Tables
Genes (13): ADGRG1, XPC, SESN1, RPLP0, STOX1, CCSAP, TP53I3, GFI1, PRDM1, FAS, CDKN1A, PLK2, CDK1

Column: 41598_2020_70412_MOESM2_ESM.xlsx-Table_S5-Table_S5_HCGs_that_were_induced_in_response_to_expression_of_wild_type_p53_in_H1299_cells_at_6_and_24_h_respectively; 41598_2020_70412_MOESM2_ESM.xlsx-Table_S5-Unnamed_2
Caption: p53 affected the phenotype of the cell population considerably (Fig. 3 and Supplementary Table **S4**)  Supplementary Tables
Genes (124): NHLH2, TRIAP1, SLC30A1, PARD6G, NOTCH1, XPC, VWCE, IKBIP, EPHA2, ZNF385A, TSKU, PLK2, LACC1, PGF, KSR1, PLCXD2, NINJ1, GLS2, CASP6, MDM2, CSF1, SESN2, BBC3, ADGRG1, SULF2, ASTN2, SFN, EPS8L2, FAS, MAST4, SLC25A45, TP53INP1, RBM38, PLTP, ARVCF, TP53I3, ARC, DOCK8, PPM1D, DRAM1, PRKAB1, SCN3B, ACTA2, LIF, SEMA3B, EDA2R, POLH, APAF1, VCAN, KITLG, COQ8A, PGAP1, APOBEC3C, ISCU, INKA2, SUSD6, RGL1, PANK1, SLC44A5, RRAD, GPR87, SLC4A11, TNFRSF10B, RALGDS, RETSAT, GADD45A, TNFRSF10D, AEN, ACER2, LRATD2, HES2, PLCL2, PLK3, SESN1, ABTB2, BTG2, CES2, ZNF79, TP53, RGMA, RPS27L, RND3, DDB2, SAC3D1, TIGAR, DHRS3, IGDCC4, PTPRU, DGKA, GDF15, DDIT4, TNFRSF10A, DNAI3, HRAS, NEFL, PHLDA3, RNF19B, BAX, ZNF337, FAM13C, PRDM1, CMBL, ANKRA2, SCN2A, ABHD4, CDKN1A, CYFIP2, TP53I11, BCL6, ZNF195, YPEL3, EFNB1, FDXR, INSYN2A, FBXO22, CLP1, NADSYN1, PDE4C, CLCA2, CYP4F3, E2F7, PIDD1, NECTIN4, GRHL3

Column: 41598_2020_70412_MOESM2_ESM.xlsx-Table_S5-Unnamed_6
Caption: p53 affected the phenotype of the cell population considerably (Fig. 3 and Supplementary Table **S4**)  Supplementary Tables
Genes (191): METTL8, LRATD2, EPS8L2, TRIAP1, KITLG, ICOSLG, MRPL49, EPHA2, DGKA, ZNF385A, ABTB2, TMEM68, ALDH1A3, SCRIB, STAT3, PLTP, PRKAB1, LACC1, POU3F1, RBM38, DDIT4, ASCC3, FAM13C, SYTL1, GLS2, PPP4R3A, RRAD, HES2, CDKN1A, EBI3, PIDD1, TSLIG3C, PHLDA3, MYO6, PPM1J, POLH, MICALL1, BMP7, PLCL2, INPP1, FBXO22, DRAM1, RPS27L, TNFAIP8, PSTPIP2, BLCAP, CYFIP2, CSF1, RND3, TP53, RGS16, GPC1, ABCA12, PLK3, ISCU, CCNK, GADD45A, SCN2A, ARVCF, CLCA2, TAB3, PML, TP53I3, FAS, TMEM63B, TP53INP1, SFN, GDF15, CATSPERG, TRAF4, NADSYN1, NEFL, COBLL1, SLC25A45, NECTIN4, RAP2B, TP53I11, TRIM22, MAST4, IGDCC4, VWCE, PTP4A1, CES2, SLC12A4, SESN2, GPR87, MON2, ACTA2, ANXA4, EDA2R, APOBEC3C, KSR1, NINJ1, MIMS2, VDR, NYNRIN, TNFRSF10D, CASP6, ZMAT3, ZNF337, ENC1, PERP, ZNF195, AKAP9, PLCXD2, PANK1, CGB7, RGMA, LIF, RETSAT, AEN, XPC, GASK1B, SULF2, HRAS, PARD6G, INKA2, FDXR, PCLO, RGS20, ACER2, ADGRG1, SCN3B, PGAP1, CMBL, SAC3D1, APAF1, SLC30A1, TNFRSF10B, SLC44A5, MDM2, RRM2B, EPN3, COQ8A, RNF19B, PDE4C, ZNF79, STX6, DDB2, IKBIP, MCC, CAV1, RNF144B, ARC, EFNB1, HHAT, DOCK8, SESN1, DHRS3, TSKU, YPEL3, EI24, TIGAR, SERPINB5, CDIP1, AIFM2, TGFA, MLF2, ATF3, ASTN2, PMAIP1, CLP1, NHLH2, PLXNB2, NOTCH1, RGL1, NUPR1, CFLAR, ABHD4, SLC4A11, ETV7, SUSD6, INSYN2A, DNAI3, ANKRA2, PRDM1, GRHL3, PLK2, PTPRU, LAPTM5, BTG2, CYP4F3, TNFRSF10A, BBC3, BAX, BLOC1S2, RALGDS, PRKX, PHPT1, AMOTL1, VCAN

Column: 41598_2020_70412_MOESM2_ESM.xlsx-Table_S5-Unnamed_8
Caption: p53 affected the phenotype of the cell population considerably (Fig. 3 and Supplementary Table **S4**)  Supplementary Tables
Genes (191): CATSPERG, CAV1, GPC1, CDKN1A, METTL8, PPM1J, AEN, PML, TIGAR, FAM13C, ZNF79, YPEL3, FBXO22, AMOTL1, XPC, ANKRA2, KITLG, PLK2, TSLIG3C, SCN2A, GDF15, NOTCH1, HES2, BLCAP, RPS27L, PMAIP1, PHPT1, DHRS3, PDE4C, LAPTM5, CES2, SUSD6, SFN, SERPINB5, AIFM2, SAC3D1, BBC3, CMBL, POLH, IKBIP, PCLO, GLS2, RETSAT, GPR87, LIF, BAX, DDB2, TNFRSF10D, MRPL49, BMP7, CYP4F3, EDA2R, ADGRG1, RNF144B, ACTA2, EI24, LACC1, NUPR1, TNFRSF10A, SLC25A45, PLTP, RNF19B, TP53I3, PSTPIP2, RGL1, CSF1, SLC4A11, FAS, BTG2, TP53INP1, DOCK8, IGDCC4, ZNF385A, SLC12A4, ANXA4, PRKX, TMEM63B, TSKU, ABTB2, LOC102723996, DRAM1, PLXNB2, EPN3, NYNRIN, PERP, COQ8A, MON2, PIDD1, CFLAR, TRAF4, KSR1, ZNF337, ZNF195, TMEM68, TNFAIP8, EFNB1, ABHD4, ZMAT3, NINJ1, TRIM22, NADSYN1, ARC, CYFIP2, ABCA12, RALGDS, EPHA2, MLF2, TGFA, HRAS, SCN3B, CGB7, INPP1, INKA2, SESN1, SLC44A5, HHAT, PANK1, COBLL1, RRAD, SYTL1, RND3, PRDM1, DGKA, AKAP9, MDM2, ALDH1A3, ACER2, PLCXD2, PGAP1, APOBEC3C, RBM38, GASK1B, PLCL2, SCRIB, ASTN2, PTPRU, VDR, ASCC3, CCNK, LRATD2, SESN2, TP53, MAST4, DDIT4, MYO6, NEFL, APAF1, NECTIN4, PLK3, SLC30A1, ARVCF, POU3F1, VWCE, VCAN, STX6, CDIP1, ISCU, CASP6, ENC1, EPS8L2, RAP2B, RGS20, TNFRSF10B, RGS16, PRKAB1, EBI3, ETV7, MIMS2, SULF2, TAB3, GADD45A, CLP1, INSYN2A, PARD6G, RRM2B, RGMA, MCC, MICALL1, PPP4R3A, STAT3, CLCA2, GRHL3, PTP4A1, NHLH2, DNAI3, BLOC1S2, FDXR, PHLDA3, ATF3, TP53I11, TRIAP1

Column: 41598_2020_70412_MOESM2_ESM.xlsx-Table_S6-Table_S6; 41598_2020_70412_MOESM2_ESM.xlsx-Table_S6-Unnamed_2
Caption: p53 affected the phenotype of the cell population considerably (Fig. 3 and Supplementary Table **S4**)  Supplementary Tables
Genes (51): CES2, BAX, ANKRA2, IKBIP, KSR1, ACTA2, PRKAB1, RPS27L, XPC, BCL6, TP53INP1, DGKA, POLH, ZNF79, FBXO22, GRHL3, PHLDA3, NHLH2, EDA2R, GADD45A, RGL1, TP53I3, FDXR, LACC1, GDF15, CMBL, TIGAR, LIF, TNFRSF10B, IGDCC4, FAS, ZNF337, ACER2, DDB2, EPS8L2, PDE4C, SESN1, SEMA3B, PPM1D, E2F7, SLC44A5, ASTN2, ISCU, AEN, INKA2, SESN2, PGF, YPEL3, SCN2A, MDM2, TRIAP1

Column: 41598_2020_70412_MOESM2_ESM.xlsx-Table_S7-Table_S7; 41598_2020_70412_MOESM2_ESM.xlsx-Table_S7-Unnamed_2
Caption: p53 affected the phenotype of the cell population considerably (Fig. 3 and Supplementary Table **S4**)  Supplementary Tables
Genes (70): DDIT4, SUSD6, NECTIN4, PLK3, RGMA, TNFRSF10D, RNF19B, VWCE, NOTCH1, NEFL, BTG2, CLP1, ARVCF, CSF1, NINJ1, RETSAT, HRAS, APOBEC3C, ABHD4, CYFIP2, CLCA2, TP53I11, DHRS3, KITLG, PLCL2, RALGDS, PIDD1, SLC30A1, COQ8A, DOCK8, SULF2, CDKN1A, APAF1, PLCXD2, PARD6G, SLC4A11, TSKU, SFN, PRDM1, GPR87, CASP6, BBC3, PLK2, VCAN, PGAP1, MAST4, PANK1, SLC25A45, ZNF385A, DRAM1, PLTP, RND3, EPHA2, ZNF195, SCN3B, TNFRSF10A, INSYN2A, GLS2, NADSYN1, RRAD, EFNB1, ADGRG1, LRATD2, PTPRU, RBM38, FAM13C, ABTB2, HES2, SAC3D1, DNAI3

Column: 41598_2020_70412_MOESM2_ESM.xlsx-Table_S8-Table_S4; 41598_2020_70412_MOESM2_ESM.xlsx-Table_S8-Unnamed_2
Caption: p53 affected the phenotype of the cell population considerably (Fig. 3 and Supplementary Table **S4**)  Supplementary Tables
Genes (53): AKAP9, TRAF4, VDR, MICALL1, PHPT1, ALDH1A3, MRPL49, METTL8, ANXA4, MIMS2, TNFAIP8, SCRIB, STX6, CFLAR, STAT3, ARC, PMAIP1, CDIP1, SYTL1, MCC, PCLO, BMP7, SERPINB5, TMEM63B, RGS16, TAB3, CAV1, TMEM68, EBI3, MON2, COBLL1, AIFM2, AMOTL1, GASK1B, BLCAP, PERP, PML, TGFA, MYO6, RNF144B, RGS20, SLC12A4, ATF3, LAPTM5, RAP2B, ENC1, PLXNB2, POU3F1, MLF2, PPM1J, GPC1, PRKX, PSTPIP2

Column: 41598_2020_70412_MOESM2_ESM.xlsx-Table_S11-Unnamed_7
Caption: p53 affected the phenotype of the cell population considerably (Fig. 3 and Supplementary Table **S4**)  Supplementary Tables
Genes (139): RBM11, COL11A1, TLCD3B, E2F8, ADAM21, TSPAN10, ABCD2, LEF1, SOWAHA, GPR137C, CRISPLD1, GFI1, GPR162, SH3GL2, RCAN2, SLC16A6, TMEM121B, NKAIN2, CD274, SESN3, RALYL, MFSD2A, CELF5, HOOK1, GPRIN3, FNDC1, TTK, TPBG, ARAP2, RUNDC3B, GABBR1, CCSAP, GMNC, C1GALT1C1L, TMEM86A, SERTAD3, CCDC178, RHBDL3, VWA5B2, STX11, USP51, RALGPS2, TCEAL2, NEIL3, GPRASP2, SERPINB9, NCAPH, KIF24, SDC2, HPCAL4, FAM111A, SLITRK3, NFKBID, CCM2L, H4C4, NR3C2, C2CD4C, CSRNP3, KIF18A, TRIM45, HEPACAM2, TMEM169, PAQR9, TLX3, MCF2L, TMEM221, VWA5A, HMGCL, SLC17A7, SRSF12, MSI1, MGAT4A, B4GALNT3, ST8SIA4, RTKN2, SHOX2, GPR146, ABAT, NAALAD2, H2BC3, KBTBD11, AGTR1, GUCY1B1, PCDHA5, ZNF227, CCDC15, PLXND1, ZNF729, CA2, TSLP, WIF1, ESCO2, SYNE4, PHF13, AGPAT4, PLSCR4, MEIS3, ZNF681, UPK1A, ARMH4, ZNF730, MTUS1, TACR3, NKX6-1, C5orf34, CD72, SLC4A3, CCNE2, LRRC4B, ZNF100, CALHM5, LRAT, NKD1, DLL4, GREB1L, TENT5D, TAMALIN, SASS6, IFNLR1, FAM111B, BRSK1, RAB9B, LRRC75A, ETV1, STOX1, H3C1, SHF, NOX4, PCDH1, ABLIM3, CDK1, GPR19, MYO1D, AUNIP, PLPPR4, RLN2, FIGN, FBXO5, ERCC6L

Column: 41598_2020_70412_MOESM2_ESM.xlsx-Table_S11-Unnamed_8
Caption: p53 affected the phenotype of the cell population considerably (Fig. 3 and Supplementary Table **S4**)  Supplementary Tables
Genes (141): LRAT, FAM111A, CCDC178, RAB9B, KIF24, TLX3, RBM11, USP51, RLN2, SYNE4, MGAT4A, FAM111B, H4C4, PCDHA5, CA2, TACR3, COL11A1, NKD1, FAM237B, IFNLR1, ARMH4, NEIL3, GMNC, CCSAP, MSI1, H3C1, LEF1, SLC17A7, ZNF729, CCM2L, NKX6-1, NFKBID, BRSK1, STX11, SASS6, PLXND1, ZNF730, CRISPLD1, AGTR1, FIGN, CDK1, C1GALT1C1L, TSPAN10, HPCAL4, CCNE2, CALHM5, RALGPS2, WIF1, VWA5A, TSLP, HMGCL, MYO1D, ERCC6L, NR3C2, NKAIN2, SERPINB9, DLL4, NOX4, ARAP2, GFI1, GPRASP2, SLITRK3, TTK, TMEM221, RUNDC3B, LRRC4B, MCF2L, TMEM121B, C5orf34, SLC16A6, MTUS1, ST8SIA4, B4GALNT3, ADAM21, GPR146, PAQR9, CSRNP3, FNDC1, UPK1A, CELF5, TRIM45, SERTAD3, KIF18A, LRRC75A, RTKN2, RCAN2, MEIS3, PCDH1, KBTBD11, TENT5D, VWA5B2, GPRIN3, ZNF100, SOWAHA, GREB1L, CD274, SESN3, ETV1, TLCD3B, NAALAD2, ABAT, HOOK1, TAMALIN, RALYL, FBXO5, ZNF681, TMEM169, TCEAL2, SDC2, PHF13, MFSD2A, SHF, ZNF724, C2CD4C, TPBG, CCDC15, PLPPR4, SHOX2, AGPAT4, ESCO2, TMEM86A, CD72, HEPACAM2, GPR137C, NCAPH, ABLIM3, GABBR1, RHBDL3, SLC4A3, SRSF12, SH3GL2, ABCD2, STOX1, GPR19, ZNF227, GUCY1B1, E2F8, GPR162, AUNIP, H2BC3, PLSCR4
